Paper: PMC3309067
Source: Rummagene, which extracts columns of genes from supplementary tables. Genes are given as human symbols even where the study used another organism, and not in the table's order.

Column: v1.xml-Table-Gene
Genes (6): ABCC8, CDKAL1, HHEX, KCNJ11, KCNQ1, TCF7L2
